Paper: PMC10838290 (part 4 of 5)
Source: Rummagene, which extracts columns of genes from supplementary tables. Genes are given as human symbols even where the study used another organism, and not in the table's order.

Column: 41467_2024_45308_MOESM7_ESM.xlsx-ANKRD1OE_UP-ANKRD1_UP; 41467_2024_45308_MOESM13_ESM.xlsx-5c-Figure_5c; 41467_2024_45308_MOESM13_ESM.xlsx-5k-Unnamed_16
Genes (1596): AAAS, ABCB6, ABCE1, ABCF1, ABCF2, ABHD11, ABHD12, ABHD2, ABL2, ABRAXAS2, ACD, ACLY, ACOT7, ACOT9, ACSM2B, ACTC1, ACTG2, ACTL6A, ACTN1, ACTN4, ACTR1A, ACTR2, ACVRL1, ACY3, ACYP2, ADAM32, ADAMTS4, ADAT1, ADAT2, ADGRE5, ADGRL4, ADIPOR1, ADRM1, ADSS2, AEN, AFG1L, AFG2B, AGAP1, AGAP3, AGPAT5, AIMP2, AK2, AK4, AK5, AKT1, ALDH1B1, ALG3, ALG5, ALG8, ALKBH8, ALYREF, AMBN, AMD1, AMOTL1, ANAPC15, ANKRD1, ANKRD6, ANKUB1, ANLN, ANP32A, AP1B1, AP1S3, AP3D1, APOBEC1, APOBEC3B, APOLD1, AREL1, ARHGAP11A, ARHGAP19, ARHGAP22, ARHGAP31, ARHGDIA, ARHGEF38, ARHGEF39, ARHGEF4, ARK2N, ARL6IP1, ARMC6, ARPC2, ARPP19, ASAH2B, ASF1B, ASH2L, ATAD3A, ATAD3B, ATG101, ATG16L1, ATG3, ATIC, ATL2, ATP13A2, ATP1B3, ATP5MC1, ATP6V0B, ATP6V0C, ATP6V0D1, ATP6V1B2, ATP6V1C1, ATP6V1D, ATP6V1E1, AUNIP, AUP1, AURKA, AURKAIP1, AURKB, AVEN, B3GLCT, B4GALNT3, B4GALT2, B4GALT4, BAIAP2L1, BANF1, BANK1, BAP1, BAX, BCAR3, BCAS2, BCCIP, BCL2L1, BCL2L12, BHLHE40, BHLHE41, BIRC5, BMAL2, BNC1, BNIP1, BOLA2, BOLA2B, BOLA3, BOP1, BORCS8, BRIP1, BTG3, BUB1, BUB1B, BUB3, BUD31, BYSL, BZW2, C11orf98, C19orf47, C1orf174, C2CD2, C5orf34, C6orf136, CA13, CACNB2, CACYBP, CAD, CALCRL, CALHM6, CAMKV, CAP1, CAPZA1, CARHSP1, CARM1, CASP2, CBFB, CBX4, CCDC138, CCDC15, CCDC167, CCDC181, CCDC22, CCDC34, CCDC43, CCDC47, CCDC50, CCDC77, CCDC88C, CCN1, CCNA2, CCNB1, CCNB2, CCND1, CCND2, CCND3, CCNE2, CCNF, CCSER1, CCT2, CCT3, CCT4, CCT5, CCT6A, CCT7, CCT8, CD151, CD274, CD320, CD52, CDA, CDC20, CDC25A, CDC25C, CDC45, CDC6, CDC7, CDCA2, CDCA3, CDCA5, CDCA7L, CDCA8, CDCP1, CDK16, CDK2, CDK2AP2, CDK4, CDK5, CDKL2, CDKN3, CDR2, CDRT15L2, CDT1, CENPB, CENPE, CENPH, CENPI, CENPM, CENPN, CENPO, CENPQ, CENPU, CENPW, CEP15, CEP250, CEP85, CERS3, CFAP20, CFAP298, CFL1, CFL2, CHAF1A, CHAF1B, CHCHD3, CHEK1, CHKA, CHPF, CHPT1, CHRNA10, CHRNA5, CHST3, CHST7, CIAPIN1, CISD2, CITED2, CKAP5, CKLF, CKS1B, CKS2, CLCN7, CLMP, CLN6, CLN8, CLOCK, CLPP, CLPTM1L, CLSPN, CLTA, CLTB, CLUH, CLVS1, CMC2, CMIP, CMTM4, CMTM7, CNDP2, CNN1, CNOT9, CNST, CNTROB, COA1, COA3, COA7, COMMD4, COPB2, COPS3, COPS6, COPS8, COQ10B, CORO1C, COTL1, COX11, COX6C, COX7A2, COX7B, COX8A, CPN2, CPSF2, CS, CSE1L, CSPG4, CSRP1, CT45A1, CTCFL, CTNNBL1, CTNS, CTPS1, CYB5B, CYB5R2, CYC1, CYCS, CYP4V2, CYREN, DAD1, DAGLB, DARS2, DBF4B, DBN1, DBNL, DCAF13, DCAF4, DCAF7, DCBLD2, DCK, DCLRE1B, DCST1, DCTN5, DCTPP1, DDA1, DDIT4L, DDX11, DDX21, DDX28, DDX39A, DEPDC1, DGCR8, DHDDS, DHFR, DHODH, DHRS11, DHRS7, DHX15, DHX16, DHX57, DHX9, DIAPH1, DKC1, DLGAP5, DMAC1, DMC1, DNAJB11, DNAJB4, DNAJC24, DNAJC9, DNMT1, DPAGT1, DPH2, DPM2, DPP3, DPP9, DPY30, DRAP1, DSN1, DTL, DTYMK, DUSP1, DUSP14, DUSP19, DUSP4, DUSP5, DUSP6, DUT, DUX4, DYNC2I2, DYNLT1, DYRK3, E2F1, E2F7, E2F8, EBNA1BP2, EBP, ECT2, EDIL3, EEF1E1, EEFSEC, EFR3B, EIF1AX, EIF2B3, EIF2S1, EIF3B, EIF3I, EIF4A1, EIF4E, EIF4G1, EIF5A, EIF6, EIPR1, ELAVL1, ELL2, ELMOD2, ELOC, ELOF1, EMC3, EMC6, EMC7, EME1, ENC1, ENO1, ENOPH1, ENPP1, ENTPD5, EPG5, EPHB1, EPN1, ERCC2, ERCC8, ERF, ERGIC1, ERGIC2, ERICH3, ERO1A, ERRFI1, ESCO2, ESM1, ESYT1, ETF1, ETS1, ETS2, ETV5, EVA1A, EVI2A, EXO1, EXOSC4, EXOSC8, EXOSC9, EZR, F13B, F3, FAABTP, FABP5, FADS1, FAM107A, FAM50A, FAM50B, FAM78B, FAM90A24, FANCD2, FANCI, FAR2, FARSB, FASN, FBXO33, FBXO34, FBXO45, FEN1, FERMT1, FERRY3, FGF1, FHOD3, FKBP14, FKBP4, FLG, FLNB, FMN1, FMNL2, FOSL1, FOXM1, FRMD4A, FRMPD4, FTSJ1, FUBP3, FUS, FXN, FXR2, FZD3, G3BP1, GABRA5, GADD45A, GADD45B, GAK, GALNT1, GAPVD1, GARIN6, GAS2L3, GAS6, GATAD2A, GATM, GBA3, GDNF, GEMIN4, GEMIN5, GEMIN6, GET1, GET4, GFM2, GFUS, GGH, GIN1, GINS1, GINS2, GINS3, GINS4, GIT1, GLA, GLE1, GLIPR1, GLO1, GLOD4, GLRX2, GLRX3, GLRX5, GMNN, GMPPB, GMPS, GNA12, GNAZ, GNGT1, GNL2, GNL3L, GNPNAT1, GOLT1B, GOT1, GOT2, GPAT2, GPATCH4, GPER1, GPI, GPM6B, GPR3, GPRC5A, GPS1, GRK5, GRK6, GRPEL1, GRWD1, GSK3A, GSK3B, GSKIP, GSPT1, GSR, GSTCD, GSTO1, GTF2E1, GTF3A, GTF3C6, GTPBP4, GTSE1, GYS1, H1-1, H1-2, H1-3, H1-5, H2AC11, H2AC12, H2AC13, H2AC14, H2AC15, H2AC16, H2AC18, H2AC19, H2AX, H2AZ1, H2AZ2, H2BC1, H2BC11, H2BC12, H2BC12L, H2BC13, H2BC14, H2BC18, H2BC26, H2BC3, H3C1, H3C10, H3C13, H3C15, H3C2, H3C4, H4C1, H4C14, H4C15, HACD2, HACD3, HAPSTR1, HARS1, HAS2, HASPIN, HAT1, HAUS2, HAUS8, HBS1L, HCFC1, HEATR3, HELLS, HERC4, HGH1, HGS, HIGD1A, HINT1, HJURP, HM13, HMBS, HMGA1, HMGB3, HMMR, HNRNPA2B1, HNRNPAB, HNRNPF, HNRNPH1, HNRNPM, HOMER1, HPCAL1, HPF1, HS3ST3A1, HSP90AA1, HSP90AB1, HSPA14, HSPA4, HSPA4L, HSPA8, HSPA9, HSPB8, HSPD1, HSPE1, HSPH1, HUS1, HYLS1, HYOU1, ICMT, ID1, ID3, IDH3A, IER2, IER5, IFRD2, IGFBP5, IL1B, IL4R, ILF2, ILF3, IMP4, IMPDH1, INA, INCENP, ING2, INHBB, INPP1, INSRR, INTS1, INTS6, IPO11, IPO13, IPO9, IQCC, IQGAP3, ITGA3, ITGA6, ITGB3BP, JADE3, JKAMP, JPT1, JUN, KARS1, KAT5, KCNC4, KCNH2, KCNK6, KCNQ5, KCTD15, KCTD16, KDM4D, KHDRBS3, KHSRP, KIAA0586, KIAA1549L, KIF17, KIF18B, KIF20A, KIF22, KIF23, KIF24, KIF2C, KIF4A, KIFBP, KIFC1, KLF16, KLF6, KLHDC9, KLHL15, KLHL2, KNOP1, KNSTRN, KPNA1, KPNA2, KPNA3, KPNA4, KPNB1, KRT34, KRTAP1-1, KRTAP4-2, KRTCAP2, L3MBTL2, LACTB, LAMTOR1, LAP3, LARGE1, LARP4B, LCE1F, LCE2A, LDHB, LEKR1, LEPROTL1, LHFPL2, LIG1, LIMCH1, LIMD1, LIN7A, LMF2, LMNB1, LMNB2, LMNTD1, LPXN, LRP8, LRR1, LRRC47, LRRC59, LRRC8A, LSG1, LSM2, LSM3, LSM4, LTO1, LTV1, LY6K, LYAR, LYPD6B, LYPLA1, LYSMD2, M6PR, MACROH2A1, MACROH2A2, MAD2L1, MAMDC2, MANF, MAP1S, MAP2K1, MAP4K2, MAPK1IP1L, MAPK9, MAPRE1, MARCHF3, MARCHF4, MASTL, MAT2A, MB21D2, MBTPS2, MCF2, MCM10, MCM2, MCM3, MCM4, MCM5, MCM6, MCM7, MCMBP, MCOLN2, MDH2, MDM2, ME2, MED27, MELK, MET, METAP1, METRNL, METTL1, METTL2A, METTL2B, METTL6, METTL8, MFN2, MFSD12, MGA, MGAT5, MGLL, MGME1, MICAL2, MICALL1, MICOS10, MIF, MIS18A, MMACHC, MMD, MMP16, MND1, MORC2, MORF4L2, MPDU1, MPV17L2, MPZL1, MPZL3, MRAS, MRFAP1, MRM2, MRPL12, MRPL13, MRPL15, MRPL17, MRPL18, MRPL2, MRPL20, MRPL22, MRPL24, MRPL27, MRPL3, MRPL33, MRPL34, MRPL36, MRPL37, MRPL39, MRPL47, MRPS11, MRPS12, MRPS16, MRPS17, MRPS23, MRPS28, MRPS31, MRPS5, MRPS7, MRTO4, MSN, MSTO1, MT1A, MT1B, MT1G, MT1H, MT1X, MTA2, MTAP, MTCH2, MTFR1, MTHFD1, MTMR2, MTMR6, MTOR, MTRF1L, MTRR, MUL1, MUS81, MYB, MYCBP, MYO10, MYO19, MYPN, NAA10, NAA15, NAA20, NAA50, NACC1, NADK, NAE1, NAGK, NANS, NAP1L4, NASP, NAT10, NAV2, NAV3, NBN, NCAPD2, NCAPD3, NCAPG, NCAPH, NCBP2AS2, NCEH1, NCKAP1L, NCLN, NCR3LG1, NCS1, NDC1, NDE1, NDOR1, NDP, NDST3, NDUFAB1, NDUFAF4, NDUFAF5, NDUFB10, NDUFB3, NDUFC2-KCTD14, NDUFS5, NDUFS6, NECTIN1, NEK10, NEK2, NEMP1, NET1, NETO2, NEURL4, NF2, NGRN, NHLRC2, NIFK, NIP7, NIT2, NKAPL, NLN, NME1, NOC3L, NOL10, NOL6, NOLC1, NOP2, NOP56, NOP58, NOPCHAP1, NPAS2, NPC1, NR2C2AP, NR5A2, NRBF2, NRG1, NRIP3, NRM, NSD2, NSUN2, NT5DC2, NT5DC3, NTAQ1, NUBP1, NUDC, NUF2, NUP107, NUP153, NUP155, NUP188, NUP205, NUP35, NUP42, NUP43, NUP50, NUP58, NUP62, NUP85, NUP88, NUP93, NUSAP1, NUTF2, OARD1, OCIAD2, ODC1, OGDH, OIP5, OR10P1, OR14J1, OR4A16, OR4F15, OR51A4, OR5B2, OR5P3, OR8J1, ORC1, ORC6, ORMDL2, OSGEPL1, OSGIN2, OSTM1, OTUD3, OXCT1, OXSR1, P2RX5, PA2G4, PACC1, PACSIN2, PAFAH1B2, PAICS, PAK1IP1, PAK4, PALM2AKAP2, PANK4, PAQR3, PAQR4, PARD6G, PARL, PARP2, PARPBP, PASD1, PBK, PCLAF, PCNA, PCNX3, PCYT1A, PDAP1, PDCD1LG2, PDCD2L, PDCL3, PDE12, PDGFC, PDSS1, PDSS2, PEG10, PEMT, PEX26, PFAS, PFDN1, PFKL, PFKP, PFN1, PGAM1, PGAM5, PGM2, PGP, PHB1, PHLDA1, PHLDA2, PHRF1, PHTF2, PIAS2, PIGO, PIGP, PIGW, PIM2, PINK1, PINX1, PISD, PITHD1, PITRM1, PKD2, PKM, PLAUR, PLCB4, PLEK2, PLEKHB2, PLK1, PLK4, PLN, PLP2, PLPP4, PNMA1, PNMA2, PNO1, POC1A, POLA1, POLA2, POLD2, POLDIP2, POLE, POLE2, POLE3, POLH, POLR3B, POLR3G, POLRMT, POM121, POMT1, PON2, POP1, PPIF, PPIL1, PPM1G, PPM1L, PPME1, PPP1CA, PPP1R12A, PPP1R14B, PPP2CA, PPP2R1B, PPRC1, PRADC1, PRC1, PRELID1, PRIM1, PRIM2, PRKAG2, PRKCB, PRMT3, PRODH, PROSER3, PRPF4, PRPS2, PRR11, PRSS23, PSMA1, PSMA4, PSMA7, PSMB2, PSMB5, PSMC1, PSMC3IP, PSMC4, PSMC5, PSMD1, PSMD11, PSMD12, PSMD13, PSMD14, PSMD2, PSMD4, PSMD6, PSMD7, PSMD8, PSME3, PSME4, PSMG1, PSRC1, PTBP1, PTDSS1, PTGES3, PTGES3L-AARSD1, PTP4A1, PTPMT1, PTPN1, PTPN20, PTPN3, PTS, PTTG1, PVR, PWP1, PWP2, QTRT2, RAB27B, RAB35, RAB37, RAB3B, RAB5C, RAB5IF, RAB8A, RACGAP1, RAD18, RAD23A, RAD51, RAD51AP1, RAD51C, RAD54B, RAD54L, RALY, RAN, RANBP1, RANGAP1, RAP1GAP2, RAP1GDS1, RARS1, RASGRP1, RASSF1, RASSF9, RAVER1, RBBP4, RBL1, RBM14, RBM14-RBM4, RBM19, RBM22, RBM26, RBPMS2, RCAN1, RCAN3, RCC1, RCC2, RDH11, RDH8, RECQL, REEP3, REEP4, REP15, RETREG1, RFC2, RFC3, RFC4, RFC5, RFK, RFLNB, RFPL3, RFPL4B, RFWD3, RGS18, RHEB, RHNO1, RHOB, RHOC, RIBC2, RIC8A, RLIG1, RLN1, RMI2, RNASEH2A, RND3, RNF14, RNF167, RNF182, RNF19B, RNF25, RNF26, RNGTT, RNPS1, RPA1, RPA2, RPE, RPF2, RPL26L1, RPL39L, RPP30, RPP38, RPS6KA6, RPTOR, RRAS2, RRM1, RRM2, RRP1, RRP15, RRP36, RRS1, RTCA, RTL6, RTTN, RUMY1, RUMY2, RUMY3, RUMY4, RUSF1, RUVBL2, S100A16, S1PR1, SACK1D, SACK1G, SACK1H, SAE1, SAP130, SAR1B, SART3, SBF1, SCARB1, SCFD2, SCLT1, SCML2, SCNM1, SCRIB, SDC1, SDE2, SDHB, SEC11C, SEC13, SEC23B, SEC23IP, SEC61A2, SEC61G, SEH1L, SELENOW, SEMA3E, SENP2, SENP3, SERBP1, SERINC2, SERINC5, SERPINE1, SF3A1, SF3B4, SFPQ, SFR1, SFRP4, SGO1, SGO2, SGTA, SH2D4A, SH3BP4, SHCBP1, SHISAL2B, SIGMAR1, SIPA1L3, SIRPA, SIX3, SKA1, SKA3, SLAIN2, SLC12A4, SLC15A4, SLC16A1, SLC16A3, SLC16A6, SLC17A9, SLC19A1, SLC20A1, SLC22A4, SLC25A10, SLC25A14, SLC25A32, SLC25A35, SLC25A39, SLC25A4, SLC25A44, SLC25A5, SLC29A1, SLC31A2, SLC35A2, SLC35A4, SLC35B1, SLC35B4, SLC35C1, SLC37A4, SLC38A5, SLC39A6, SLC41A1, SLC43A3, SLC52A2, SLC5A6, SLC6A8, SLC7A1, SLC8A1, SLC9A7, SLIRP, SLX1A, SLX4, SMARCA4, SMARCAL1, SMIM12, SMIM29, SMOX, SMPD4, SMS, SMTN, SMURF2, SNRPA, SNRPA1, SNRPB, SNRPB2, SNRPC, SNRPD3, SNRPF, SNX25, SORD, SORT1, SPA17, SPAG5, SPARCL1, SPATA12, SPATA31E1, SPATC1L, SPATS2L, SPC24, SPC25, SPCS3, SPDL1, SPHK1, SPOCD1, SPRYD3, SPTA1, SRA1, SRBD1, SRM, SRP72, SRP9, SRPRA, SRPRB, SRRD, SRRT, SRSF1, SRSF3, SRSF9, SSR3, SSRP1, STAC2, STIL, STIP1, STK17A, STK25, STK26, STMN1, STRAP, STRN4, STT3B, STX3, SUGT1, SUPT16H, SUPV3L1, SURF4, SURF6, SUSD6, SUV39H1, SUV39H2, SYK, SYNC, SYNCRIP, SYTL4, TACC3, TACO1, TACSTD2, TAF13, TAF5L, TAF9, TAGLN2, TASOR2, TBCE, TCEANC2, TCERG1, TCF19, TCOF1, TCP1, TDRKH, TEK, TEX10, TEX2, TEX30, TFAM, TFB1M, TFDP1, TFPI2, TFPT, TFRC, TGIF2-RAB5IF, TGM2, THAP12, THOC3, TIMELESS, TIMM10, TIMM17A, TIMM17B, TIMM21, TIMM22, TIMM50, TIMM8A, TIMP3, TIPIN, TK1, TM7SF3, TMBIM6, TMED7-TICAM2, TMEM106A, TMEM106C, TMEM109, TMEM125, TMEM126B, TMEM135, TMEM138, TMEM147, TMEM154, TMEM158, TMEM160, TMEM167A, TMEM181, TMEM182, TMEM192, TMEM245, TMEM255B, TMEM33, TMEM38B, TMEM41A, TMEM54, TMEM71, TMEM97, TMPO, TMSB4X, TMSB4Y, TMX2, TNFAIP6, TNFRSF10D, TNFRSF12A, TNIP2, TNPO2, TOE1, TOMM22, TOMM34, TOMM40, TOMM5, TOR1A, TOR1AIP2, TP53I13, TPI1, TPM1, TPMT, TPX2, TRA2B, TRAIP, TRAP1, TRAPPC4, TRIM26, TRIM28, TRIM55, TRIP13, TRMT1, TRMT6, TRMU, TSLIG3A, TSN, TSNAX, TSPAN13, TSPAN15, TSR3, TTC27, TTC31, TTK, TTL, TTLL12, TTLL4, TTYH3, TUBA1A, TUBA1B, TUBA1C, TUBB2A, TUBB4B, TUBB6, TUBB8, TUBG1, TUBG2, TUFM, TUSC3, TYMS, U2AF2, UAP1, UAP1L1, UBA2, UBAP2, UBASH3B, UBE2A, UBE2C, UBE2K, UBE2L3, UBE2M, UBE2N, UBE2S, UBE2T, UBE3C, UBIAD1, UBQLN4, UBR7, UCHL3, UCK2, UCP2, UFD1, UHMK1, UHRF1, UMPS, UQCC2, UQCRC1, UQCRFS1, USP13, USP14, USP17L15, USP17L17, USP17L23, USP17L25, USP17L27, USP17L28, USP17L29, UTP15, UTP20, UTP25, UTP3, UTP4, VASP, VCPKMT, VDAC1, VDAC2, VEGFA, VKORC1L1, VPS25, VPS29, VPS33B, VPS4A, VPS53, VRK2, WDFY2, WDR1, WDR12, WDR18, WDR37, WDR4, WDR43, WDR46, WDR5, WDR62, WDR7, WDR74, WDR76, WDR77, WDR81, WNT5B, WSB2, XKR8, XRCC2, XRCC5, XTBD1, XYLT1, YIF1A, YIF1B, YKT6, YRDC, YWHAH, ZBED4, ZBTB2, ZBTB21, ZBTB45, ZBTB8A, ZBTB9, ZDHHC5, ZNF165, ZNF35, ZNF367, ZNF442, ZNF473, ZNF511, ZNF57, ZNF670, ZNRD2, ZSCAN9, ZWILCH, ZWINT

Column: 41467_2024_45308_MOESM8_ESM.xlsx-Sheet1-shAR_UP_ANKRD1OE; 41467_2024_45308_MOESM13_ESM.xlsx-5f-Unnamed_9
Genes (8): ANKRD1, IL1B, INHBA, INHBB, PLOD2, PMEPA1, TGFBR1, TGM2

Column: 41467_2024_45308_MOESM8_ESM.xlsx-Sheet1-shAR_UP_CTRL
Genes (9): HLA-A, HLA-E, IFI35, IFI6, IFIT1, IFIT3, IFIT5, ISG15, STAT1

Column: 41467_2024_45308_MOESM10_ESM.xlsx-Sheet1-Gene_Symbol
Genes (7): FOS, FOSB, FOSL1, FOSL2, JUN, JUNB, JUND

Column: 41467_2024_45308_MOESM11_ESM.xlsx-RT-qPCR-Laser_Capture_Microdissection_Primers
Genes (7): ACTA2, ANKRD1, AR, CDKN1A, COL1A1, HAS2, INHBA

Column: 41467_2024_45308_MOESM13_ESM.xlsx-1a-Figure_1a
Genes (30): AFF3, ANKRD1, ARNT2, BHLHE41, BIRC5, BRIP1, CCNA2, CENPA, CENPF, CSDC2, DEPDC1, ESR1, FGF1, FOXM1, LGALS9, MACROH2A2, MYBL2, NRG1, PADI2, PLK1, POU2F2, PRDM1, RFX8, SAMD11, TCF7, TENM2, TOX, TRIM22, TRIP13, ZNF532

Column: 41467_2024_45308_MOESM13_ESM.xlsx-1a-Unnamed_1
Genes (15): ANKRD1, CREB3L1, ETV6, IRX3, KLF2, MEIS1, NRIP1, PAWR, PCGF5, PDLIM1, SMURF2, TLE4, TOX2, TXNIP, ZFP69B

Column: 41467_2024_45308_MOESM13_ESM.xlsx-1a-Unnamed_2
Genes (9): ANKRD1, BATF2, CLU, PARP14, PARP9, PLSCR1, RASD1, TRIM29, ZNF678

Column: 41467_2024_45308_MOESM13_ESM.xlsx-2c-Unnamed_1
Genes (66): AR, ARID3A, ATF2, BATF, BRD4, CDK9, CEBPB, CHD7, CTCF, DUX4, EBF3, EOMES, EP300, FOS, FOXA1, FOXA2, FOXH1, FOXM1, FOXP1, GATA2, GATA3, GATA4, H2AZ1, HDAC1, HLF, HOXB13, JUN, JUND, MAFF, MAFK, MED1, MEF2B, NANOG, NFIC, NKX3-1, NR3C1, OTX2, PBX3, PDX1, POLR2A, POU5F1, RAD21, RUNX3, RXRA, SMAD4, SMARCA4, SMARCB1, SMARCC1, SMC1A, SMC3, SPI1, SRF, SS18, STAG1, STAT1, TBX5, TCF7L2, TEAD1, TEAD4, TLE3, TOP1, TP53, TP63, TRIM28, YAP1, ZNF84

Column: 41467_2024_45308_MOESM13_ESM.xlsx-2d-Unnamed_1
Genes (18): AR, ARRB1, CREB1, ERG, FEZF1, FOXA1, GATA2, HOXA9, HOXB13, HOXC9, MYOD1, NKX3-1, PIAS1, POLR2A, REPIN1, SMARCA5, SUMO2, TLE3

Column: 41467_2024_45308_MOESM13_ESM.xlsx-4d-Unnamed_11
Genes (5): DIXDC1, MYLK, NDST1, PVR, TMEM263

Column: 41467_2024_45308_MOESM13_ESM.xlsx-4d-Unnamed_12
Genes (6): ACTB, EFEMP1, MYLK, NDST1, PVR, TMEM263

Column: 41467_2024_45308_MOESM13_ESM.xlsx-4d-Unnamed_13
Genes (5): ACTG1, EFEMP1, MYLK, NDST1, RUSC2

Column: 41467_2024_45308_MOESM13_ESM.xlsx-4d-Unnamed_14
Genes (6): ACTG1, BMPER, DEPTOR, EFEMP1, NDST1, RUSC2

Column: 41467_2024_45308_MOESM13_ESM.xlsx-4d-Unnamed_15
Genes (5): BMPER, CREB3L1, EFEMP1, NDST1, RUSC2

Column: 41467_2024_45308_MOESM13_ESM.xlsx-4d-Unnamed_16
Genes (7): BMPER, CREB3L1, EFEMP1, NIPAL3, RUSC2, SLC16A2, VSTM4

Column: 41467_2024_45308_MOESM13_ESM.xlsx-4d-Unnamed_17
Genes (7): BMPER, CREB3L1, DAG1, GYG2, IGFBP4, PIAS3, RUSC2

Column: 41467_2024_45308_MOESM13_ESM.xlsx-4d-Unnamed_18
Genes (5): CREB3L1, IGFBP4, SLC16A2, VSTM4, WNT5A

Column: 41467_2024_45308_MOESM13_ESM.xlsx-4d-Unnamed_19
Genes (6): DAG1, LMO7, SLC16A2, SLC16A3, VSTM4, WNT5A

Column: 41467_2024_45308_MOESM13_ESM.xlsx-4d-Unnamed_20
Genes (8): CCDC92, GYG2, HSPG2, IGFBP4, IL13RA1, SHISA4, SLC16A2, VSTM4

Column: 41467_2024_45308_MOESM13_ESM.xlsx-4d-Unnamed_21
Genes (6): IGFBP4, LMO7, PIAS3, SHISA4, SLC16A2, SLC16A3

Column: 41467_2024_45308_MOESM13_ESM.xlsx-4d-Unnamed_22
Genes (8): CCDC92, EPDR1, IGFBP4, IL13RA1, LIMCH1, PCOLCE, SPOCD1, WNT5A

Column: 41467_2024_45308_MOESM13_ESM.xlsx-4d-Unnamed_23
Genes (8): DYNC1LI2, HSPG2, IGFBP4, LIMCH1, LMO7, SHISA4, SLC16A3, WNT5A

Column: 41467_2024_45308_MOESM13_ESM.xlsx-4d-Unnamed_24
Genes (8): ANKRD13A, EPDR1, LMO7, MYL6, PCOLCE, SHISA4, SPOCD1, WNT5A

Column: 41467_2024_45308_MOESM13_ESM.xlsx-4d-Unnamed_25
Genes (8): ARMCX2, EPDR1, HSPG2, IL13RA1, KCTD9, PCOLCE, SHISA4, TWSG1

Column: 41467_2024_45308_MOESM13_ESM.xlsx-4d-Unnamed_26
Genes (7): ARMCX2, FRMD6, HSPG2, LMO7, PIAS3, SPOCD1, TWSG1

Column: 41467_2024_45308_MOESM13_ESM.xlsx-4d-Unnamed_27
Genes (7): ARMCX2, FRMD6, IGFBP4, MAP1A, PCOLCE, SPOCD1, TOM1L2

Column: 41467_2024_45308_MOESM13_ESM.xlsx-4d-Unnamed_28
Genes (8): ACTN4, FRMD6, HSPG2, MXRA8, PSG5, SPOCD1, TWSG1, WNT5A

Column: 41467_2024_45308_MOESM13_ESM.xlsx-4d-Unnamed_29
Genes (8): ARMCX2, DAAM2, HSPG2, KCTD9, PSG5, ROR1, SHISA4, SPOCD1

Column: 41467_2024_45308_MOESM13_ESM.xlsx-4d-Unnamed_30
Genes (6): FKBP9, FRMD6, LMO7, PSG4, SPOCD1, TWSG1

Column: 41467_2024_45308_MOESM13_ESM.xlsx-4d-Unnamed_31
Genes (7): ALPK2, ARMCX2, FRMD6, MAP1A, PCOLCE, PSG5, TWSG1

Column: 41467_2024_45308_MOESM13_ESM.xlsx-4d-Unnamed_32
Genes (7): ACTN4, AJUBA, DAAM2, FRMD6, MXRA8, PSG4, PSG5

Column: 41467_2024_45308_MOESM13_ESM.xlsx-4d-Unnamed_33
Genes (7): CERCAM, DAAM2, HSPG2, MAP1A, PSG4, PSG5, VCL

Column: 41467_2024_45308_MOESM13_ESM.xlsx-4d-Unnamed_34
Genes (7): DAAM2, MAP1A, MXRA8, PPIC, PSG4, ROR1, SPOCD1

Column: 41467_2024_45308_MOESM13_ESM.xlsx-4d-Unnamed_35
Genes (8): CERCAM, FBN2, FKBP9, KCTD11, KCTD9, MAP1A, MXRA8, PSG4

Column: 41467_2024_45308_MOESM13_ESM.xlsx-4d-Unnamed_36
Genes (8): ALPK2, CEMIP, CERCAM, FKBP9, MAP1A, MXRA8, MYADM, TWSG1

Column: 41467_2024_45308_MOESM13_ESM.xlsx-4d-Unnamed_37
Genes (7): AJUBA, ALPK2, ARMCX2, CERCAM, MXRA8, ROR1, RWDD2B

Column: 41467_2024_45308_MOESM13_ESM.xlsx-4d-Unnamed_38
Genes (7): AJUBA, ANAPC15, CERCAM, FRMD6, KCTD11, PLBD2, ROR1

Column: 41467_2024_45308_MOESM13_ESM.xlsx-4d-Unnamed_39
Genes (6): FKBP9, KCNE4, KCTD11, PPIC, PSG5, ROR1

Column: 41467_2024_45308_MOESM13_ESM.xlsx-4d-Unnamed_40
Genes (5): ALPK2, DAAM2, FBN2, FKBP9, MAGED1

Column: 41467_2024_45308_MOESM13_ESM.xlsx-4d-Unnamed_41
Genes (5): AJUBA, ALPK2, CEMIP, PSG4, TMTC1

Column: 41467_2024_45308_MOESM13_ESM.xlsx-4d-Unnamed_42
Genes (7): AJUBA, CD151, CD99L2, MAP1A, PLBD2, UGCG, VCL

Column: 41467_2024_45308_MOESM13_ESM.xlsx-4d-Unnamed_43
Genes (7): CALD1, MAGED1, MXRA8, PLBD2, PPIC, RHOBTB1, VCL

Column: 41467_2024_45308_MOESM13_ESM.xlsx-4d-Unnamed_44
Genes (8): CALD1, CEMIP, CERCAM, FBN2, PPIC, SDC3, STC2, VCL

Column: 41467_2024_45308_MOESM13_ESM.xlsx-4d-Unnamed_45
Genes (8): CD151, CEMIP, FBN2, PPIC, ROR1, SERPINH1, STC2, TMTC1

Column: 41467_2024_45308_MOESM13_ESM.xlsx-4d-Unnamed_46
Genes (8): CD151, CEMIP, CNN1, KCTD11, MAP4, RHOBTB1, RWDD2B, SERPINH1

Column: 41467_2024_45308_MOESM13_ESM.xlsx-4d-Unnamed_47
Genes (7): CALD1, CD151, CNN1, FKBP9, SNX7, TMTC1, TSPAN4

Column: 41467_2024_45308_MOESM13_ESM.xlsx-4d-Unnamed_48
Genes (8): ADH5, ALPK2, CD99L2, CPA4, EPB41L1, RHOBTB1, SNX7, STC2

Column: 41467_2024_45308_MOESM13_ESM.xlsx-4d-Unnamed_49
Genes (8): AJUBA, CALD1, CNN1, NDFIP2, RHOBTB1, SERPINH1, UGCG, WNT2

Column: 41467_2024_45308_MOESM13_ESM.xlsx-4d-Unnamed_50
Genes (7): CALD1, CNN1, PLBD2, STC2, TCAF1, TSPAN4, TXNDC5

Column: 41467_2024_45308_MOESM13_ESM.xlsx-4d-Unnamed_51
Genes (8): CALD1, CRIM1, CYB5R3, DMPK, SERPINH1, SNX7, STC2, VCL

Column: 41467_2024_45308_MOESM13_ESM.xlsx-4d-Unnamed_52
Genes (8): ATP8B2, EPB41L1, FOSL2, PPIC, SERPINH1, STC2, TSPAN4, WNT2

Column: 41467_2024_45308_MOESM13_ESM.xlsx-4d-Unnamed_53
Genes (9): ALDH3B1, CALD1, DRD1, FBN2, GADD45B, SERPINH1, SSH1, TSPAN4, TXNDC5

Column: 41467_2024_45308_MOESM13_ESM.xlsx-4d-Unnamed_54
Genes (9): CEMIP, COL1A1, CRIM1, DRD1, PLXNA3, SERPINH1, SNX7, STC2, TSPAN4

Column: 41467_2024_45308_MOESM13_ESM.xlsx-4d-Unnamed_55
Genes (7): CD151, CPA4, EHD2, LAYN, SERPINH1, SNX7, WNT2

Column: 41467_2024_45308_MOESM13_ESM.xlsx-4d-Unnamed_56
Genes (9): COL1A1, CPA4, DAB2, MAGED1, MFAP3L, OPN3, TSPAN4, TXNDC5, WNT2

Column: 41467_2024_45308_MOESM13_ESM.xlsx-4d-Unnamed_57
Genes (8): CPA4, DMPK, EHD2, JAG1, SNX7, TMEM98, TMTC1, TXNDC5

Column: 41467_2024_45308_MOESM13_ESM.xlsx-4d-Unnamed_58
Genes (10): ATP8B2, CD99L2, CPA4, CRIM1, DAB2, GADD45B, MFAP3L, NDFIP2, P4HA1, WNT2

Column: 41467_2024_45308_MOESM13_ESM.xlsx-4d-Unnamed_59
Genes (6): CRIM1, IRAG1, LAYN, MFAP3L, RHOBTB1, VAT1

Column: 41467_2024_45308_MOESM13_ESM.xlsx-4d-Unnamed_60
Genes (9): COL1A1, DMPK, GLMP, GNB4, JAG1, LAYN, MAFK, UGCG, VAT1

Column: 41467_2024_45308_MOESM13_ESM.xlsx-4d-Unnamed_61
Genes (9): ATP8B2, CNN1, COL1A1, DMPK, EHD2, FKBP10, JAG1, LAYN, LZTR1

Column: 41467_2024_45308_MOESM13_ESM.xlsx-4d-Unnamed_62
Genes (8): B4GALT2, CDKN1A, COL1A1, CRIM1, DAB2, DMPK, EHD2, EPB41L1

Column: 41467_2024_45308_MOESM13_ESM.xlsx-4d-Unnamed_63
Genes (8): ATP8B2, CALD1, DAB2, EHD2, FKBP10, LAYN, MCFD2, TMEM98

Column: 41467_2024_45308_MOESM13_ESM.xlsx-4d-Unnamed_64
Genes (8): BAMBI, CDKN1A, COL1A1, CRIM1, DAB2, HIBADH, P4HA1, STC2

Column: 41467_2024_45308_MOESM13_ESM.xlsx-4d-Unnamed_65
Genes (9): BAMBI, CLIC3, COL1A1, EHD2, IRAG1, LAYN, SERPINH1, TGFB1I1, TMEM98

Column: 41467_2024_45308_MOESM13_ESM.xlsx-4d-Unnamed_66
Genes (10): CITED2, COL1A1, DAB2, EHD2, IRAG1, MAFK, P4HA1, PDE3A, SETD7, TSPAN4

Column: 41467_2024_45308_MOESM13_ESM.xlsx-4d-Unnamed_67
Genes (9): ACO1, ARHGAP1, B4GALT2, BST1, EHD2, MAFK, MAP4, TGFB1I1, TMEM98

Column: 41467_2024_45308_MOESM13_ESM.xlsx-4d-Unnamed_68
Genes (9): BST1, DAB2, FKBP10, IRAG1, LRP10, MAFK, SETD7, SNX7, WFDC1

Column: 41467_2024_45308_MOESM13_ESM.xlsx-4d-Unnamed_69
Genes (9): ACO1, B4GALT2, CDKN1A, CTSZ, DAB2, MAFK, PKD2, TMEM98, WNT2

Column: 41467_2024_45308_MOESM13_ESM.xlsx-4d-Unnamed_70
Genes (7): CLIC3, DIPK1A, FKBP10, LRP10, P4HA1, TRAM2, TXNDC5

Column: 41467_2024_45308_MOESM13_ESM.xlsx-4d-Unnamed_71
Genes (8): B4GALT2, BAMBI, CDKN1A, CPA4, FKBP10, HSPB7, SH3RF1, TGFB1I1

Column: 41467_2024_45308_MOESM13_ESM.xlsx-4d-Unnamed_72
Genes (9): CCN5, CDKN1A, CHD3, CLIC3, FHL1, FKBP10, PDE3A, TGFB1I1, VAT1

Column: 41467_2024_45308_MOESM13_ESM.xlsx-4d-Unnamed_73
Genes (10): CDKN1A, CTSZ, HIBADH, HSPB7, IRAG1, MAFK, NDFIP2, PKD2, RBM3, TGFB1I1

Column: 41467_2024_45308_MOESM13_ESM.xlsx-4d-Unnamed_74
Genes (9): ACO1, ADAMTS5, B4GALT2, CLIC3, DMPK, FMN1, HSPB7, TGFB1I1, TRAM2

Column: 41467_2024_45308_MOESM13_ESM.xlsx-4d-Unnamed_75
Genes (9): ATP8B2, CITED2, FKBP10, MAFK, SMG6, TAT, TNFAIP1, TRAM2, WFDC1

Column: 41467_2024_45308_MOESM13_ESM.xlsx-4d-Unnamed_76
Genes (10): ADAMTS5, CCN5, CDKN1A, CRIM1, FHL1, HSPB1, JPH2, LRP10, TGFB1I1, TRAM2

Column: 41467_2024_45308_MOESM13_ESM.xlsx-4d-Unnamed_77
Genes (9): ADAMTS2, ADAMTS5, CLIC3, DIPK1A, FHL1, GYS1, LAYN, SH3RF1, TNFAIP1

Column: 41467_2024_45308_MOESM13_ESM.xlsx-4d-Unnamed_78
Genes (9): B4GALT2, CITED2, DIPK1A, FOSL2, GYS1, JPH2, TRAM2, TUBA1A, WFDC1

Column: 41467_2024_45308_MOESM13_ESM.xlsx-4d-Unnamed_79
Genes (9): ADAMTS1, ADAMTS2, COL1A1, FKBP10, HSPB7, JPH2, PKD2, SGSH, TGFB1I1

Column: 41467_2024_45308_MOESM13_ESM.xlsx-4d-Unnamed_80
Genes (8): ADAMTS2, ADAMTS5, CDKN1A, EHD2, GSG1, SETD7, SH3PXD2A, TRAM2

Column: 41467_2024_45308_MOESM13_ESM.xlsx-4d-Unnamed_81
Genes (9): ADAMTS1, ANKRD1, CCN5, DAB2, FHL1, JPH2, SH3PXD2A, SH3RF1, TINAGL1

Column: 41467_2024_45308_MOESM13_ESM.xlsx-4d-Unnamed_82
Genes (8): ADAMTS2, ADAMTS5, ADAMTSL4, CTSZ, SERAC1, SGSH, SMPD1, TMEM98

Column: 41467_2024_45308_MOESM13_ESM.xlsx-4d-Unnamed_83
Genes (8): ADAMTS1, ADAMTS5, DIPK1A, LBH, LMCD1, NCS1, P4HA1, TGFB1I1

Column: 41467_2024_45308_MOESM13_ESM.xlsx-4d-Unnamed_84
Genes (9): ADAMTS2, ANKRD1, ANXA6, HSPB7, JPH2, SETD7, SH3D19, SH3PXD2A, SMPD1

Column: 41467_2024_45308_MOESM13_ESM.xlsx-4d-Unnamed_85
Genes (9): ADAMTS2, ADAMTSL4, CTSZ, HAPLN3, IRAG1, NCS1, POLH, SCRN1, TMED4

Column: 41467_2024_45308_MOESM13_ESM.xlsx-4d-Unnamed_86
Genes (9): ACO1, ADAMTS1, ADAMTS7, ANKRD1, DIPK1A, DSP, LBH, PKD2, SH3PXD2A

Column: 41467_2024_45308_MOESM13_ESM.xlsx-4d-Unnamed_87
Genes (9): ADAMTS1, HSPB7, LMCD1, LRP10, SH3D19, SH3PXD2A, SLC2A10, SMPD1, TRAM2

Column: 41467_2024_45308_MOESM13_ESM.xlsx-4d-Unnamed_88
Genes (10): ADAMTS7, ADAMTSL4, B4GALT2, HEG1, NCS1, POLH, SH3RF1, SMPD1, TNFAIP1, TRPC6

Column: 41467_2024_45308_MOESM13_ESM.xlsx-4d-Unnamed_89
Genes (10): ADAMTS1, ADAMTS7, ANXA6, CCN5, FKBP10, GSG1, PARD3B, PKD2, SH3D19, SLC2A10

Column: 41467_2024_45308_MOESM13_ESM.xlsx-4d-Unnamed_90
Genes (10): ACTA2, ADAMTS5, ANKRD1, CDKN1A, DSP, HEG1, LMCD1, SH3D19, SMPD1, TRAM2

Column: 41467_2024_45308_MOESM13_ESM.xlsx-4d-Unnamed_91
Genes (9): ARHGEF17, CLIC3, JPH2, NCS1, PLCB4, POLH, PTGIS, SH3RF1, TMEM150A

Column: 41467_2024_45308_MOESM13_ESM.xlsx-4d-Unnamed_92
Genes (9): ADAMTS2, ADAMTS5, ADAMTS7, HIBADH, LATS2, LMCD1, PTGIS, SH3D19, SLC2A10

Column: 41467_2024_45308_MOESM13_ESM.xlsx-4d-Unnamed_93
Genes (8): ADAMTS7, CITED2, DDAH1, HEG1, PRSS12, PTGIS, SH3PXD2A, SLC2A10

Column: 41467_2024_45308_MOESM13_ESM.xlsx-4d-Unnamed_94
Genes (9): ADAMTS1, ARHGEF17, HEG1, JPH2, PALLD, PARD3B, SH3D19, SLC2A10, TGFB1I1

Column: 41467_2024_45308_MOESM13_ESM.xlsx-4d-Unnamed_95
Genes (8): ACTA2, ADAMTS2, ARHGEF17, CDC42EP3, HEG1, SETD7, SMPD1, TRPC6

Column: 41467_2024_45308_MOESM13_ESM.xlsx-4d-Unnamed_96
Genes (8): ARHGEF17, ARL4D, CDH11, FHL1, LBH, NCS1, PRSS12, TMEM150A

Column: 41467_2024_45308_MOESM13_ESM.xlsx-4d-Unnamed_97
Genes (10): ACTA2, ANKRD1, CLDN11, DIPK1A, PARD3B, PLCB4, PRSS12, PTGIS, RDH5, SH3PXD2A

Column: 41467_2024_45308_MOESM13_ESM.xlsx-4d-Unnamed_98
Genes (10): ACTA2, ADAMTS1, ARL4D, CLDN11, HSPB7, LATS2, LMCD1, PARD3B, SLC2A10, TAX1BP3

Column: 41467_2024_45308_MOESM13_ESM.xlsx-4d-Unnamed_99
Genes (9): ACTA2, ADAMTS7, ARL4D, FMN1, HEG1, LATS2, PALLD, SMPD1, USP40

Column: 41467_2024_45308_MOESM13_ESM.xlsx-4d-Unnamed_100
Genes (9): ARHGEF17, CDH11, LATS2, NCS1, PLCB4, SH3D19, SYNC, TMEM214, TNFAIP1

Column: 41467_2024_45308_MOESM13_ESM.xlsx-4d-Unnamed_101
Genes (10): ANKRD1, ARF6, CDH11, DDAH1, ITGA8, LATS2, PKD2, PRSS12, SLC36A1, TMEM214

Column: 41467_2024_45308_MOESM13_ESM.xlsx-4d-Unnamed_102
Genes (7): DDAH1, DSP, MMP19, PALLD, PARD3B, TAGLN, TRAM2

Column: 41467_2024_45308_MOESM13_ESM.xlsx-4d-Unnamed_103
Genes (9): CAMK2D, CDC42EP3, CDH11, CLDN11, LMCD1, PALLD, PTGIS, SH3RF1, TAX1BP3

Column: 41467_2024_45308_MOESM13_ESM.xlsx-4d-Unnamed_104
Genes (9): ACTA2, ADAMTS7, AHNAK, CDH11, GAS6, MMP19, PLEKHO2, SGSH, SLC2A10

Column: 41467_2024_45308_MOESM13_ESM.xlsx-4d-Unnamed_105
Genes (9): ADAMTS5, ARL4D, GAS6, HEG1, ITGA8, PLEKHO2, SEMA3C, SH3D19, SYNC

Column: 41467_2024_45308_MOESM13_ESM.xlsx-4d-Unnamed_106
Genes (7): ARHGEF17, FSTL1, GAS6, LATS2, MMP19, SYNC, TAGLN

Column: 41467_2024_45308_MOESM13_ESM.xlsx-4d-Unnamed_107
Genes (9): BPGM, DBN1, GYS1, PALLD, PLPPR2, SLC36A1, SRR, SYNC, TAX1BP3

Column: 41467_2024_45308_MOESM13_ESM.xlsx-4d-Unnamed_108
Genes (9): ARB2A, CDH11, DBN1, GAS6, JPH2, PLEKHO2, PTGIS, SEMA3C, TAGLN

Column: 41467_2024_45308_MOESM13_ESM.xlsx-4d-Unnamed_109
Genes (10): ADAMTS2, AHNAK, ATP10A, GAS6, ITGA8, PRSS12, SLC2A10, SYNC, TAGLN, TCEAL4

Column: 41467_2024_45308_MOESM13_ESM.xlsx-4d-Unnamed_110
Genes (9): ARF6, HEG1, LBH, MMP19, PALMD, PARD3B, SEMA3C, SYNC, THBS2
